Paper: PMC11882883
Source: Rummagene, which extracts columns of genes from supplementary tables. Genes are given as human symbols even where the study used another organism, and not in the table's order.

Column: 41467_2025_57446_MOESM1_ESM.pdf-2-Antigen
Genes (7): CD4, IL17A, IL2, IL4, IL5, LAMP1, TNF
